Paper: PMC9736339
Source: Rummagene, which extracts columns of genes from supplementary tables. Genes are given as human symbols even where the study used another organism, and not in the table's order.

Column: ijerph-19-16108.nxml--Cortisol; ijerph-19-16108.nxml--BDNF
Caption: analyzing the concentration of BDNF and cortisol in the plasma, similar values were observed (**Table 4**)  Plasma BDNF concentration in women from the vibration platform training group (EG), those exercising without additional vibration stimulus (AC), and the control group (CG)EGSDMEMINMAXACCG
Genes (5): PODXL2, MMP12, ASAH1, MAX, CTSG
